Paper: PMC11061957
Gene lists read by software from the paper's tables and supplementary files (Rummagene). Names were converted to human gene symbols, whatever the organism studied; row order is not kept.

Column: 12864_2024_10316_MOESM2_ESM.xlsx-Table_S13-Table_S13A_The_274_missing_genes_in_birds_that_can_be_found_in_the_seven_chicken_genomes
Genes (101): ADCK5 ANKRD39 ARL2 ASPDH ATF6B ATP6AP1 AVPR2 AXL B9D2 BBS1 BCAP31 BEST2 BGN BRSK1 CACNG7 CCDC120 CCDC88B CCDC97 CD2BP2 CFP CLEC17A CLPP DDIT3 FAM120C FKBPL FUZ GDI1 GEMIN7 GLS2 GMPR2 GPAA1 GPKOW GSK3A HIF3A HIGD1C HOOK2 HSD17B14 HSPB6 INO80E IPO4 IRF9 ITPKC KCNK4 KIFC2 KLC2 KMT5C LIN37 MAPK3 MARK2 MPZ NDUFB7 NKPD1 NUMBL OPLAH ORAI3 PACS1 PELI3 PIP4K2C PKMYT1 PLXNB3 POU6F1 PPP1R12C PPP1R3E PRG4 PRKACA PRRT1 PRX PSENEN PSME1 RAB1B RAB2B RABGGTA REC8 RENBP RIPK3 RLN3 RRAS SLC25A23 SLC6A8 SLC7A7 STAP2 STX10 SYP TBX21 TBX6 TECR TEP1 TFE3 TMEM150A TMEM150B TRIB3 TRPT1 TSFM TTYH1 UBL5 UXT VSIG10L WRAP53 YJU2B ZNF385A ZNF653
